Paper: PMC5107710
Source: Rummagene, which extracts columns of genes from supplementary tables. Genes are given as human symbols even where the study used another organism, and not in the table's order.

Column: WJD-7-483.nxml--Unnamed_0
Caption: of SATs and increased PUFA reduced plasma LEP concentration regardless of changes in fat mass[**2**]  Gene expression ARRAYS of peripheral-white adipose tissue in fasting state and its responses to postprandial specific diets and insulin stimulusINSRGCGRBMP7BMP2PPARGADIPOQLEPADRβ3RETNIL-6IL6RTNF-αTNFRSF1ATNFRSF1B
Genes (12): ADIPOQ, BMP2, BMP7, GCGR, IL6, IL6R, INSR, LEP, PPARG, RETN, TNFRSF1A, TNFRSF1B
